Paper: PMC10337253 (part 1 of 2)
Gene lists read by software from the paper's tables and supplementary files (Rummagene). Names were converted to human gene symbols, whatever the organism studied; row order is not kept.

Column: pr3c00151_si_003.xlsx-S2-1-Unnamed_6
Caption: pr3c00151_si_003.xlsx
Genes (699): ABHD17A ABHD17B ACAA1 ACAA2 ACACA ACAT1 ACO2 ACOT7 ACTB ACTG1 ACTL6A ACTR2 ACTR3 ADAM10 ADAM17 ADAR ADD1 ADD3 ADH5 ADRM1 AHCY AKR1B1 ALDH2 ALDH9A1 ALDOA ALDOC ANTXR1 ANTXR2 ANXA5 ANXA6 AP1AR AP2M1 APEH APEX1 APRT ARCN1 ARHGDIA ARL15 ARPC4 ARVCF ATIC ATP11C ATP13A3 ATP1A3 ATP2A2 ATP2C1 ATP5F1A ATP5PB ATP5PD ATP5PO ATP6V0D1 ATP9A AUP1 BACE1 BCAP31 BET1 BLVRA BMERB1 BMPR1A BOLA2 BUB3 C1orf21 CACFD1 CALR CANX CAP1 CAPN5 CAPZA1 CAPZA2 CAPZB CARS1 CBX3 CBX5 CCNY CCT2 CCT3 CCT4 CCT5 CCT6A CCT7 CCT8 CD151 CD276 CD47 CD81 CDC42 CDC42SE2 CDIP1 CDK1 CEND1 CEP170 CFL1 CHCHD3 CHMP5 CHRM1 CHRM3 CISD2 CKAP4 CKB CLASP2 CLCN6 CLDN12 CLGN CLIC1 CLIP3 CLTA CLTC CNDP2 CNN3 CNP COPA COPB2 CORO1C COX5B COXFA4 CPD CPT1A CRABP2 CRIP2 CRMP1 CS CSNK1G2 CTDSP1 CTDSPL CTNND1 CTSB CTTN CXADR CYCS CYRIB DAAM1 DAGLB DBH DBN1 DBNL DBT DCD DCUN1D3 DCX DDAH1 DDAH2 DDB1 DDX1 DDX17 DDX39B DDX5 DESI2 DHX15 DHX9 DLD DLGAP4 DLK1 DLST DNAJA1 DNAJA2 DNAJB6 DNAJC5 DNAJC7 DPYSL2 DPYSL3 DPYSL4 DPYSL5 DSTN DUT DYNC1H1 DYNC1I2 DYNC1LI2 EBAG9 ECHS1 ECI1 EEF1B2 EEF1G EEF2 EFR3B EFTUD2 EIF2S2 EIF3G EIF3H EIF3I EIF4A3 EML4 ENO1 ENO2 ENTPD4 EPHB2 EPRS1 ERBIN ERGIC2 ERGIC3 ERP29 EXTL2 FABP5 FAM163A FAM219A FAM219B FAM234A FASN FBXL20 FEN1 FHL1 FKBP4 FKRP FLNA FLOT1 FLOT2 FSCN1 FUBP1 FXR1 FYN G3BP2 GABARAPL2 GALNT1 GAP43 GAPDH GART GATD3 GDI1 GDI2 GGCT GLCE GLOD4 GMFB GNA11 GNA13 GNAI1 GNAI2 GNAI3 GNAO1 GNAQ GNAS GNAZ GNB1 GOLGA7 GOLGA7B GOLGB1 GOLIM4 GOT1 GOT2 GPR35 GPRIN1 GRK6 GSDME GSTP1 GTF2I HADHA HADHB HDGF HIBADH HK1 HMGB2 HNRNPA0 HNRNPA2B1 HNRNPA3 HNRNPC HNRNPD HNRNPDL HNRNPF HNRNPH1 HNRNPH3 HNRNPK HNRNPL HNRNPLL HNRNPM HNRNPR HNRNPU HNRNPUL1 HNRNPUL2 HP1BP3 HPRT1 HRAS HSP90AA1 HSP90B1 HSPA4 HSPA5 HSPA8 HSPA9 HSPB1 HSPD1 HSPH1 IARS1 IDH1 IDH2 IGF2BP3 IGF2R IGSF8 IL17RD ILF3 IMMT IMPA1 INA INPP5A ISLR2 ITM2B ITM2C JAM2 KARS1 KHDRBS1 KHSRP KIAA0319L KIAA1549 KIAA2013 KIDINS220 KIF11 KIF2A KIF5B KPNB1 KRT1 L1CAM LAMTOR1 LAPTM4A LASP1 LDHA LDHB LETM1 LGALS1 LMNA LMNB1 LRP11 LRPPRC LRRC47 LRRC59 LRRN3 LSM12 LYN LYSET MACROD1 MAGED2 MAP1B MAP2 MAP2K6 MAP4 MAP6 MAPRE1 MARCHF11 MARCKS MARCKSL1 MATR3 MCAM MCCC1 MCCC2 MCM3 MDH1 MDH2 MLEC MSH2 MSH6 MSI2 MTDH MTHFD1 MTPN MYH10 MYL6 NACA NASP NAXE NCAM1 NCAM2 NDFIP1 NDST1 NDUFA7 NNT NONO NPM1 NRAS NRCAM NSF NUCLEOLIN NUDC NUDT5 NUMA1 NUP210 NUP50 NUTF2 OXCT1 P2RX4 P4HB PA2G4 PABPC1 PABPC4 PABPN1 PACC1 PAFAH1B1 PAICS PAK2 PALM PALM3 PARK7 PARP1 PC PCBP1 PCCA PCCB PCDHGB7 PCNA PDHA1 PDHB PDIA3 PDIA4 PDIA6 PEBP1 PFAS PFDN5 PFN1 PGAM1 PGD PGK1 PGM1 PHB1 PHGDH PHPT1 PI4K2A PIP4P1 PKM PLD3 PLD5 PLEC PLEKHH3 PLIN2 PLPPR4 PLSCR3 POMGNT1 PPA1 PPIA PPIB PPM1G PPP2R1A PPP5C PRAF2 PRDX1 PRDX5 PRDX6 PRKCA PRMT1 PRPF19 PRPF8 PRRT4 PRXL2A PSIP1 PSMA1 PSMA2 PSMA3 PSMA6 PSMA7 PSMB7 PSMC1 PSMC2 PSMC5 PSMD1 PSMD11 PSMD12 PSMD4 PSME1 PTBP1 PTGFRN PTK7 PTPN1 PTRH2 PVR QDPR RAB10 RAB18 RAB1A RAB2A RAB7A RACK1 RALA RALB RALY RAN RANBP1 RAP2A RAP2B RAP2C RARS1 RBBP4 RBM8A RBP1 REEP5 RET RFTN1 RGS13 RGS19 RHOA RHOB RHOQ RNFT2 ROR1 RP2 RPL10 RPL10A RPL12 RPL17 RPL19 RPL22 RPL23 RPL3 RPL4 RPL9 RPS11 RPS12 RPS16 RPS17 RPS2 RPS21 RPS24 RPS25 RPS27 RPS3 RPS3A RPS4X RPS6 RPS8 RPSA RRAS2 RSL1D1 RSPRY1 RTCB RTN4 RUNDC1 RUVBL1 RUVBL2 SAE1 SARNP SART3 SCAMP1 SCAMP2 SCAMP3 SCAMP4 SCARB2 SCARF2 SCN3B SCRIB SCRN1 SDHA SEC61B SEPTIN2 SEPTIN5 SEPTIN6 SEPTIN7 SEPTIN9 SERBP1 SERINC1 SF1 SFPQ SFT2D3 SH2D3C SLC19A1 SLC1A5 SLC25A13 SLC25A3 SLC25A5 SLC25A6 SLC26A11 SLC2A13 SLC30A1 SLC35B2 SLC35F6 SLC38A1 SLC38A2 SLC39A10 SLC44A5 SLC7A1 SMC3 SMC4 SMIM1 SMNDC1 SMPD3 SMU1 SNAP23 SNAP25 SND1 SNRPD2 SNX11 SORT1 SPPL3 SPRY1 SPRY2 SPRY4 SPRYD7 SPTAN1 SRP14 SRSF1 SSB SSRP1 ST6GALNAC3 ST8SIA3 STIP1 STMN2 STMN3 STMN4 STOM STRAP STX10 STX12 STX1B STX7 STX8 STXBP1 SUGT1 SUMO2 SUPT16H SVIP SYNCRIP SYT1 SYT11 SYT17 SYT4 SYT5 SYT7 TAGLN2 TALDO1 TARDBP TBCA TBCB TCEA1 TCP1 TEAD3 TES TFRC TKT TLN1 TMEFF1 TMEM115 TMEM168 TMEM169 TMEM181 TMEM50A TMEM59 TMEM63B TMEM98 TMPO TMX1 TMX4 TPI1 TPM3 TPM4 TPPP3 TRAPPC3 TRIM28 TSPAN14 TSPAN18 TSPAN3 TTYH3 TUBB TUBB2B TUBB3 TUBB4B TUFM TXLNA TXN TXNDC17 UBA1 UBA2 UBE2M UBE2V2 UBL3 UBTD1 UBTD2 UCHL1 UFM1 UNC5B UPF1 USO1 USP5 VAMP3 VAMP4 VAMP7 VANGL2 VAPA VAPB VARS1 VASN VAT1 VBP1 VCP VDAC1 VDAC2 VDAC3 VIM VPS26A VPS35 WARS1 WDR1 XKR7 XPO1 XRCC5 XRCC6 YWHAB YWHAE YWHAG YWHAH YWHAQ YWHAZ ZDHHC13 ZDHHC15 ZDHHC18 ZDHHC3 ZDHHC5 ZFR

Column: pr3c00151_si_003.xlsx-S2-2-Unnamed_6
Caption: pr3c00151_si_003.xlsx
Genes (1884): AARS1 AASDH ABAT ABCA3 ABCB6 ABCB7 ABCC4 ABCE1 ABCF1 ABCF2 ABHD12 ABHD16A ABHD17A ABHD17B ABHD17C ACAA1 ACAA2 ACADM ACAT1 ACAT2 ACBD3 ACIN1 ACLY ACO2 ACOT11 ACOT7 ACOT9 ACOX1 ACP1 ACSL1 ACTB ACTG1 ACTL6A ACTL6B ACTN1 ACTN4 ACTR2 ACTR3 ADAM10 ADAM17 ADAM22 ADAR ADCY3 ADCY6 ADCYAP1R1 ADD1 ADD3 ADGRB1 ADGRL1 ADGRL2 ADH5 ADNP ADPGK ADRM1 ADSL ADSS2 AFG3L2 AGK AGPAT5 AGPS AHCY AHCYL1 AIFM1 AIMP1 AIP AK1 AK2 AKAP1 AKAP12 AKAP13 AKAP17A AKAP5 AKAP8 AKR1B1 ALCAM ALDH18A1 ALDH1B1 ALDH1L2 ALDH2 ALDH3A2 ALDH4A1 ALDH6A1 ALDH7A1 ALDH9A1 ALDOA ALDOC ALG5 AMIGO1 ANGEL2 ANK2 ANKHD1 ANKRD44 ANLN ANO6 ANTXR1 ANTXR2 ANXA6 AP1AR AP2B1 AP2M1 APEH APEX1 API5 APIP APOOL APRT AQR ARCN1 ARFGAP2 ARHGAP11A ARHGAP35 ARHGDIA ARHGEF7 ARID4B ARL13B ARL15 ARL3 ARL6IP6 ARPC1A ARPC1B ARPC3 ARRB1 ARRB2 ARVCF AS3MT ASAH1 ASAP1 ASH2L ASIC1 ASIC4 ASNS ATAD3B ATE1 ATG12 ATIC ATL2 ATP11A ATP11B ATP11C ATP13A1 ATP13A3 ATP1A1 ATP1A3 ATP1B1 ATP2A2 ATP2B3 ATP2C1 ATP5F1A ATP6V0A2 ATP6V0D1 ATP6V1A ATP6V1C1 ATP6V1H ATP7A ATP8A1 ATP9A ATP9B ATRN ATRNL1 ATRX ATXN10 ATXN2L AUP1 B4GALT3 B4GALT7 BAG6 BAZ1B BAZ2B BCAP29 BCAP31 BCAT1 BCLAF1 BCOR BDH2 BET1 BET1L BKGD BLM BLMH BLVRA BMERB1 BMPR1A BOD1L1 BOLA2 BPTF BRIP1 BRMS1L BSG BUB1B BUB3 BUD31 C1QBP C1orf21 C2orf72 C7 CAAP1 CACFD1 CACNG4 CACNG7 CACYBP CAD CALR CAMK2G CAMKV CAMSAP1 CAND1 CANX CAP1 CAPN5 CAPRIN1 CAPZA2 CAPZB CARHSP1 CARS1 CASD1 CASK CAT CBARP CBR1 CBS CBX3 CBX5 CBX8 CCAR2 CCNB1 CCNY CCNYL1 CCT2 CCT3 CCT4 CCT5 CCT6A CCT7 CCT8 CD151 CD276 CD46 CD47 CD63 CD81 CD9 CDC37 CDC42 CDC42BPA CDC42SE1 CDC42SE2 CDC5L CDH2 CDIP1 CDK1 CDK5 CDK6 CDKAL1 CDKN2AIP CDSN CEBPZ CELSR2 CENPC CENPF CENPV CEP170 CEP97 CERK CERS2 CFL1 CGGBP1 CHAF1A CHAMP1 CHCHD3 CHD4 CHERP CHIC2 CHML CHMP1A CHMP5 CHN1 CHORDC1 CHRM1 CHRM2 CHRM3 CHURC1 CIAO1 CIAPIN1 CIP2A CISD1 CISD2 CIZ1 CKAP4 CKAP5 CKB CKMT1A CLASP1 CLASP2 CLCC1 CLCN6 CLCN7 CLDN12 CLDND1 CLGN CLIC1 CLIC4 CLIP3 CLPX CLTC CMPK1 CNBP CNDP2 CNN3 CNNM2 CNOT1 CNOT3 CNP CNST CNTN1 COIL COMT COPA COPB1 COPB2 COPG1 COPG2 COPS2 COPS3 COPZ1 CORO1A CORO1C COX17 COX5B CPD CPNE1 CPNE3 CPPED1 CPSF1 CPSF3 CPSF4 CPSF6 CPT1A CPT1C CRABP1 CRABP2 CRACD CRELD1 CRELD2 CRIP2 CRIPT CRMP1 CROT CRYZL1 CS CSDE1 CSE1L CSK CSNK1G2 CSNK1G3 CSRP1 CSRP2 CSTF1 CTCF CTDSP1 CTDSPL CTNNA1 CTNNA2 CTNND1 CTPS1 CTSB CTSD CTTN CUX1 CWF19L1 CXADR CYC1 CYCS CYFIP1 CYP26A1 CYP26B1 CYP51A1 CYRIB CZIB DAAM1 DAGLB DAP3 DARS1 DBH DBN1 DBNL DBT DCD DCLK1 DCTN1 DCTN4 DCTN5 DCUN1D3 DCX DDAH1 DDAH2 DDB1 DDB2 DDX1 DDX17 DDX19A DDX21 DDX23 DDX24 DDX39A DDX39B DDX41 DDX42 DDX46 DDX5 DDX6 DEK DENND11 DESI2 DFFA DGKE DGLUCY DHPS DHRS1 DHRS3 DHRS7 DHX15 DHX30 DHX36 DHX9 DIDO1 DIPK1A DIS3 DISP2 DKC1 DLAT DLD DLGAP4 DLK1 DLST DNAH5 DNAJA1 DNAJA2 DNAJA3 DNAJB1 DNAJB11 DNAJB6 DNAJC11 DNAJC2 DNAJC5 DNAJC6 DNAJC7 DNM1L DNMT1 DNMT3A DNTTIP2 DOCK10 DOCK7 DPCD DPF1 DPF2 DPYSL2 DPYSL3 DPYSL4 DPYSL5 DSTN DTL DUT DYNC1H1 DYNC1I2 DYNC1LI1 DYNC1LI2 DYNLL1 DYNLT1 EBAG9 ECE1 ECH1 ECHDC3 ECHS1 ECI1 ECI2 EDC3 EDC4 EEA1 EEF1B2 EEF1D EEF1G EEF2 EEPD1 EFCAB14 EFNB3 EFR3B EFTUD2 EHMT1 EHMT2 EIF2A EIF2AK2 EIF2B1 EIF2B3 EIF2B4 EIF2S1 EIF2S2 EIF3B EIF3D EIF3G EIF3I EIF3K EIF4A1 EIF4A3 EIF4G1 EIF5 EIF6 EIPR1 ELAPOR2 ELAVL1 ELAVL3 ELAVL4 ELOA ELOVL2 ELOVL5 ELP1 ELP2 ELP5 EML4 ENO1 ENO2 ENOPH1 ENTPD4 EPB41 EPB41L4A EPHB2 EPN1 EPRS1 EPS15 ERAL1 ERBIN ERGIC1 ERGIC2 ERGIC3 ERLIN2 ERO1A ERP29 ESD ESYT1 ETFA EWSR1 EXOSC10 EXOSC3 EXOSC4 EXOSC5 EXOSC7 EXTL2 EXTL3 FABP5 FAM120A FAM163A FAM171A1 FAM171A2 FAM171B FAM219A FAM219B FAM234A FAM76B FARSA FASN FASTKD4 FBXL20 FDXR FECH FEN1 FERMT2 FHL1 FHL3 FKBP4 FKBP5 FKBP8 FLII FLNA FLNB FLOT1 FLOT2 FN3KRP FNDC3A FOXK1 FRS2 FSCN1 FSD1L FTO FUBP1 FUS FYN G6PD GABARAPL2 GALNT1 GALNT2 GANAB GAP43 GAPDH GART GATA2 GATA3 GATD3 GCH1 GCLC GCLM GCN1 GDI1 GDI2 GEMIN5 GEN1 GET3 GFM1 GFM2 GFPT1 GGCT GGT7 GLCCI1 GLCE GLG1 GLIPR2 GLO1 GLOD4 GLRX3 GLS GLUD1 GLUL GMFB GMPR2 GMPS GNA11 GNA12 GNA13 GNAI1 GNAI2 GNAI3 GNAO1 GNAQ GNAS GNAZ GNB1 GNE GNL1 GNL3 GNPAT GOLGA7 GOLGA7B GOLGB1 GOLIM4 GOPC GOT2 GPATCH11 GPHN GPI GPR19 GPRIN1 GPX4 GRID1 GRK3 GRK6 GRPEL2 GSDME GSK3B GSN GSPT1 GSR GSTM3 GSTO1 GSTP1 GTF2B GTF2I GTF3C4 GTPBP4 HADH HADHA HADHB HAGH HARS1 HAUS6 HCCS HCFC1 HCK HDAC2 HDGF HDGFL3 HDHD2 HDLBP HELLS HIBADH HIBCH HINT3 HK1 HM13 HMBS HMCES HMGB2 HMGCL HMGCS1 HMMR HMOX2 HNRNPA0 HNRNPA1 HNRNPA2B1 HNRNPA3 HNRNPC HNRNPD HNRNPDL HNRNPF HNRNPH1 HNRNPK HNRNPL HNRNPLL HNRNPM HNRNPR HNRNPU HNRNPUL1 HNRNPUL2 HOXD8 HP1BP3 HPF1 HPRT1 HRAS HSD17B10 HSD17B11 HSD17B12 HSD17B4 HSDL1 HSDL2 HSP90AA1 HSP90AB1 HSP90B1 HSPA2 HSPA4 HSPA4L HSPA5 HSPA8 HSPA9 HSPB1 HSPBP1 HSPD1 HSPH1 HTATSF1 IARS1 IARS2 ICA1 IDE IDH1 IDH2 IDI1 IGF2BP3 IGF2R IGSF8 IL17RD IL6ST ILF2 ILF3 ILKAP IMMT IMPA1 IMPDH2 INA INPP5A INTS9 IPO5 IPO7 IPO9 IQSEC1 IRGQ ISCA1 ISLR2 ISYNA1 ITGB1 ITM2B ITM2C ITPA IVD IVNS1ABP JAK1 JAM2 JAM3 KARS1 KAT7 KBTBD2 KDM1A KDM3B KDM4A KEAP1 KHDRBS1 KHSRP KIAA0319L KIAA1549 KIDINS220 KIF11 KIF1A KIF21A KIF23 KIF26B KIF2A KIF2C KIF4A KIF5B KIF5C KLC1 KLC2 KPNA1 KPNA2 KPNA3 KPNA4 KPNB1 KRAS KTN1 LAMB1 LAMC1 LAMP1 LAMTOR1 LANCL1 LAP3 LAPTM4A LARP1 LARP4 LARP7 LARS1 LASP1 LBR LDAH LDHA LDHB LGALS1 LHFPL4 LIG1 LIG3 LIMA1 LIMCH1 LIMD2 LLGL1 LMBRD1 LMBRD2 LMCD1 LMNA LMNB1 LMTK2 LNPEP LRPPRC LRRC47 LRRC59 LRRC7 LRRFIP1 LRRN3 LRWD1 LTA4H LUC7L LUC7L2 LUC7L3 LYN M6PR MAB21L1 MACF1 MACO1 MACROD1 MACROH2A1 MAN1B1 MAOA MAP1B MAP2 MAP2K1 MAP4 MAP6 MAP7D1 MAPK8 MAPK8IP3 MAPRE1 MARCKS MARF1 MAT2A MAT2B MATR3 MAZ MBD3 MBLAC2 MCAM MCCC2 MCM2 MCM3 MCM4 MCM5 MCM6 MCM7 MCMBP MCOLN1 MCTS1 MDH1 MDH2 MEPCE METAP2 METTL13 METTL16 MFN1 MKI67 MKLN1 MLEC MOB4 MORC3 MPRIP MPST MREG MRPL3 MRPL39 MRPS18B MRPS30 MSH2 MSH6 MSI2 MSRB2 MTA1 MTA2 MTAP MTARC1 MTCH2 MTCL2 MTCL3 MTDH MTHFD1 MTHFD1L MTMR2 MTNAP1 MTR MTREX MVB12B MYADM MYD88 MYDGF MYEF2 MYH10 MYH9 MYO18A MYO1B MYO5A MYT1 NAA10 NAA15 NAA40 NAA60 NACA NACAD NAF1 NAMPT NANS NAP1L1 NAP1L4 NAPG NARS1 NASP NAT10 NAXE NCAM1 NCAM2 NCAPD2 NCAPG NCAPG2 NCAPH NCAPH2 NCBP1 NCOA7 NCOR2 NCSTN NDC1 NDFIP1 NDRG3 NDST1 NDUFA8 NDUFAB1 NDUFS1 NDUFS6 NDUFV1 NEDD1 NEFM NEK9 NELFB NEMF NEO1 NES NHERF1 NHLRC2 NIFK NIPBL NKRF NLN NMD3 NME1 NMNAT2 NMT1 NNT NOAZFP NOL10 NOL11 NONO NOP56 NOP58 NOVA2 NPAT NPC1 NPC2 NPDC1 NPLOC4 NPM1 NR2C2 NRAS NRCAM NRDC NSD2 NSDHL NSF NSUN2 NSUN5 NT5C1A NT5DC2 NTMT1 NTPCR NUB1 NUBP2 NUCLEOLIN NUDC NUDCD1 NUDT21 NUDT5 NUMA1 NUP153 NUP155 NUP210 NUP214 NUP50 NUP62 NUP88 NUP93 NUP98 NXN OCIAD1 OCIAD2 OCRL OGA OLA1 OPA1 OSBP OTUB1 OXCT1 OXSM OXSR1 P2RX7 P4HB PA2G4 PAAF1 PABPC1 PABPC4 PABPN1 PACC1 PACSIN3 PAFAH1B1 PAFAH2 PAG1 PAICS PAK1IP1 PAK2 PALM PALM3 PALS1 PAPSS1 PARG PARK7 PARN PARP1 PBK PC PCBP1 PCBP2 PCCA PCCB PCDH1 PCDH9 PCDHGB7 PCDHGC4 PCNA PCNX3 PCOLCE PCYT2 PDCD11 PDCD6IP PDE12 PDE2A PDHA1 PDHB PDHX PDIA3 PDIA4 PDIA6 PDLIM5 PDLIM7 PDPR PDS5A PDS5B PDXK PDZD4 PEBP1 PFAS PFKL PFKM PFKP PFN1 PFN2 PGAM1 PGD PGK1 PGM1 PGM2 PGM3 PGP PHB1 PHF14 PHF3 PHF5A PHF6 PHGDH PHIP PHOX2A PHPT1 PHYHIPL PI4K2A PI4K2B PICALM PIGN PIP4K2B PIP4P1 PIP4P2 PIR PITHD1 PITPNB PITRM1 PKM PKN1 PKP4 PLAA PLCG1 PLD2 PLD3 PLEC PLEKHH3 PLIN2 PLPBP PLPPR2 PLPPR3 PLPPR4 PLRG1 PLSCR3 PLXNB2 PMM2 PMS2 PNKP PNN PODXL PODXL2 POGLUT1 POGZ POLA1 POLA2 POLDIP3 POLR2A POLR2B POLRMT POM121C POMGNT1 POP1 PPA1 PPA2 PPAT PPEF1 PPIA PPIB PPID PPIE PPIF PPIP5K2 PPM1A PPM1G PPME1 PPP1CA PPP1CB PPP1R10 PPP1R11 PPP1R16A PPP1R16B PPP1R9B PPP2CA PPP2R1A PPP2R2A PPP2R5E PPP4C PPP4R2 PPP5C PPP6C PPP6R3 PRAF2 PRC1 PRCP PRDX1 PRDX2 PRDX3 PRDX4 PRDX5 PRDX6 PREP PRIM1 PRKAA1 PRKAR2B PRKCA PRKCSH PRKDC PRKRA PRMT1 PRMT3 PRMT5 PRPF3 PRPF4 PRPF40A PRPF6 PRPF8 PRPSAP2 PRR14L PRRC2C PRRT4 PRUNE1 PRXL2A PSAT1 PSEN1 PSEN2 PSIP1 PSMA1 PSMA2 PSMA3 PSMA4 PSMA5 PSMA6 PSMA7 PSMB1 PSMB7 PSMC1 PSMC2 PSMC3 PSMC4 PSMC5 PSMC6 PSMD1 PSMD11 PSMD2 PSMD3 PSMD4 PSMD6 PSMD9 PSME1 PSME3IP1 PTBP1 PTCH1 PTEN PTGES3 PTGFRN PTK7 PTPN1 PTPN11 PTPN12 PTPRN2 PTRH2 PTTG1IP PUF60 PUM3 PUS7 PVR PWP2 PYGB QRICH1 RAB10 RAB13 RAB14 RAB18 RAB1A RAB21 RAB2A RAB35 RAB3A RAB3GAP1 RAB5C RAB7A RAB8A RABGAP1 RACK1 RAD50 RAD54L2 RAE1 RALA RALB RALGAPB RAN RANBP1 RANBP2 RANBP3 RAP2A RAP2B RAP2C RARS1 RB1 RBBP4 RBBP5 RBBP7 RBM14 RBM17 RBM20 RBM25 RBM27 RBM28 RBM39 RBP1 RCC1 RCC2 RCE1 RECQL REEP5 RELL1 RELT RET RFTN1 RFX1 RFX3 RGS13 RGS19 RHBDD2 RHEB RHOB RHOQ RHOT2 RHOU RIF1 RNGTT RNH1 RNMT RNPEP ROBO1 ROCK2 ROR1 ROR2 RP2 RPA1 RPL10 RPL10A RPL11 RPL12 RPL17 RPL18A RPL21 RPL22 RPL23 RPL24 RPL27A RPL28 RPL3 RPL37A RPL4 RPL5 RPL6 RPL7A RPL8 RPL9 RPN1 RPN2 RPRD1B RPS11 RPS12 RPS15A RPS16 RPS17 RPS2 RPS20 RPS21 RPS23 RPS24 RPS27 RPS27L RPS28 RPS3 RPS3A RPS4X RPS5 RPS6 RPS8 RPS9 RPSA RRAS RRAS2 RRM1 RRM2 RRP15 RSBN1L RSF1 RTCB RTF2 RTL1 RTN1 RTN3 RTN4 RUFY1 RUFY3 RUNDC1 RUVBL1 RUVBL2 SACM1L SAFB SAFB2 SAP30BP SART1 SART3 SCAMP1 SCAMP2 SCAMP3 SCAMP4 SCAMP5 SCAP SCARB1 SCARB2 SCARF2 SCCPDH SCN3A SCRIB SCRN1 SCRN2 SCRN3 SDHA SDHB SEC24C SEC62 SEC63 SEH1L SELENOF SEMA4D SEPHS1 SEPTIN11 SEPTIN2 SEPTIN5 SEPTIN6 SEPTIN7 SEPTIN9 SERBP1 SERINC1 SETD2 SETDB1 SETX SEZ6L SF1 SF3A3 SF3B1 SF3B2 SF3B3 SF3B4 SF3B6 SFMBT2 SFPQ SFT2D3 SFXN1 SFXN3 SGPL1 SH2D3C SH3PXD2A SHMT2 SHTN1 SIDT2 SIN3A SIRT1 SKA3 SKIC8 SLC15A4 SLC16A1 SLC17A5 SLC18A1 SLC19A1 SLC1A1 SLC1A4 SLC1A5 SLC25A13 SLC25A3 SLC25A4 SLC25A5 SLC25A6 SLC26A11 SLC26A2 SLC27A2 SLC2A13 SLC30A1 SLC30A6 SLC35B2 SLC35E1 SLC35F6 SLC35H1 SLC38A1 SLC38A10 SLC38A2 SLC39A10 SLC39A6 SLC41A3 SLC44A1 SLC44A2 SLC44A5 SLC4A1AP SLC5A6 SLC7A1 SLC7A14 SLC8A1 SLC8A2 SLC8A3 SLC9A6 SLC9A7 SLK SLTM SMAD2 SMAD4 SMARCA4 SMARCA5 SMARCAD1 SMARCB1 SMARCC1 SMC1A SMC2 SMC4 SMC5 SMCHD1 SMCR8 SMIM13 SMN1 SMNDC1 SMPD3 SMU1 SNAP23 SNAP25 SND1 SNRNP200 SNRNP40 SNRNP70 SNRPD2 SNRPD3 SNU13 SNX1 SNX11 SNX27 SOAT1 SOD1 SON SORT1 SPAG9 SPCS1 SPCS2 SPPL2A SPPL3 SPRED2 SPRY1 SPRY2 SPRY4 SPRYD7 SPTAN1 SPTBN1 SPTLC1 SPTLC2 SRM SRP14 SRP19 SRP72 SRP9 SRPK1 SRPK2 SRPRB SRRM2 SRRT SRSF1 SRSF3 SRSF5 SRSF6 SSB SSRP1 ST3GAL2 ST6GALNAC3 STARD3NL STAT1 STAT5B STAU1 STAU2 STEAP3 STEEP1 STIM2 STIP1 STK24 STK39 STMN2 STMN3 STMN4 STOM STOML2 STRA6 STRAP STRBP STRN STT3A STX10 STX12 STX1A STX1B STX6 STX7 STX8 STXBP1 STXBP3 SUCLA2 SUCLG1 SUCO SUGP2 SUGT1 SUMO1 SUMO2 SUN1 SUPT16H SYMPK SYN2 SYNCRIP SYNE2 SYNE3 SYNPO SYNPO2 SYP SYT1 SYT11 SYT17 SYT4 SYT5 SYT7 TACC3 TAF15 TAGLN2 TALDO1 TAPT1 TARDBP TARS1 TASOR2 TATDN1 TAX1BP1 TBC1D15 TBCB TBCE TBL3 TBX3 TCAF1 TCEA1 TCOF1 TCP1 TDP2 TECR TENM3 TENM4 TES TESK1 TFAM TFB2M TFRC THEM6 THNSL1 THOC1 THOC2 THOC3 THOP1 THSD7A THUMPD3 TIA1 TIAL1 TIMP2 TIPRL TK1 TKT TLN1 TM7SF2 TM9SF3 TMED1 TMED10 TMED8 TMEFF1 TMEM11 TMEM115 TMEM120B TMEM134 TMEM168 TMEM169 TMEM179 TMEM181 TMEM184C TMEM192 TMEM222 TMEM44 TMEM50A TMEM59 TMEM63B TMEM63C TMEM87A TMEM87B TMEM98 TMOD3 TMPO TMPPE TMTC3 TMX1 TMX3 TMX4 TNFRSF19 TOMM40 TOMM70 TOP2B TOP3A TP53BP1 TPI1 TPM3 TPM4 TPMT TPP2 TPR TPX2 TRAPPC11 TRAPPC3 TRIO TRIP13 TRMT10C TRMT1L TRMT6 TRMT61A TRMT61B TRNT1 TSHZ3 TSLIG3B TSPAN14 TSPAN3 TSPAN6 TSPAN8 TSR1 TTLL12 TTYH3 TUBA1B TUBB TUBB2B TUBB3 TUBB4A TUBB4B TUBGCP2 TUFM TUT4 TWF2 TXLNA TXLNG TXN TXNDC17 TXNDC5 TXNL1 TXNRD1 U2AF1 U2AF2 U2SURP UBFD1 UBIAD1 UBTD2 UBXN7 UCHL1 UFC1 UIMC1 UNC45A UNC5B UNC5C UPF1 UQCC2 UQCRC1 URI1 USO1 USP10 USP14 USP19 USP22 USP47 USP48 USP5 USP7 UTP14A UTP15 UVRAG VAC14 VAMP3 VAMP4 VAMP7 VANGL2 VAPA VAPB VARS1 VASN VAT1 VAV2 VBP1 VCP VDAC1 VDAC2 VDAC3 VEZF1 VIM VLDLR WAPL WARS1 WASF1 WASF2 WBP2 WDHD1 WDR1 WDR12 WDR3 WDR36 WDR43 WDR46 WDR48 WDR5 WDR75 WDR82 WIZ XKR7 XPNPEP1 XPO1 XPO5 XPO7 XRCC5 XRCC6 XRN2 XXYLT1 XYLT1 YARS1 YES1 YIPF5 YKT6 YTHDF2 YWHAB YWHAE YWHAG YWHAH YWHAQ YWHAZ YY1 ZC2HC1A ZC3H11A ZC3H14 ZC3H15 ZC3HAV1 ZC3HAV1L ZC3HC1 ZCCHC9 ZDHHC13 ZDHHC15 ZDHHC17 ZDHHC18 ZDHHC20 ZDHHC21 ZDHHC3 ZDHHC4 ZDHHC5 ZDHHC6 ZDHHC7 ZDHHC9 ZEB1 ZFAND1 ZFP62 ZFR ZFYVE16 ZKSCAN1 ZMYM2 ZMYM3 ZMYM4 ZMYND8 ZNF121 ZNF207 ZNF254 ZNF280C ZNF462 ZNF512 ZNF609 ZNF629 ZNF638 ZNF740 ZRANB2 ZSWIM8 ZW10 ZYX

Column: pr3c00151_si_003.xlsx-S2-3-Unnamed_3
Caption: pr3c00151_si_003.xlsx
Genes (273): ABHD17A ABHD17B ABHD17C ACAA2 ACAT1 ADGRL2 AKR1B1 ALDH5A1 ALDH6A1 ALDH9A1 ALDOA APEX1 ARPC1B ASNS ATP13A3 ATP1A3 ATP2B1 ATP5MF BLTP3A BLVRA BUB3 C2orf72 CACNG7 CALR CAMKV CAMTA1 CANX CAPN5 CAPZB CASK CCT5 CCT7 CCT8 CD151 CD276 CD81 CDC42 CDC42SE1 CDSN CFAP44 CFAP47 CFL1 CHURC1 CIAPIN1 CISD2 CLTC CNBP CNST CRIP2 CS CSNK2B CTNND1 CXADR DBH DCUN1D3 DDAH2 DENR DISP2 DLAT DLD DLK1 DNAJA1 DPYSL2 DSTN ECHS1 EDC4 EEF1G EEF2 EFR3B ENO1 EPRS1 ERBIN ERGIC3 ESD FASN FHL1 FLNA FLNB FLOT2 FSCN1 GALNT1 GAP43 GAPDH GART GFPT1 GLCCI1 GLG1 GNA11 GNA13 GNAI1 GNAI3 GNAQ GNAS GNB1 GNPAT GOT2 GPRIN1 GSDME GSR GTPBP2 HARS1 HMGCS1 HMOX2 HNRNPA1 HNRNPA3 HNRNPK HNRNPL HNRNPLL HNRNPU HNRNPUL2 HRAS HSD17B10 HSP90B1 HSPA9 HSPH1 IGF2R ISLR2 KIF4A LASP1 LDHB LGALS1 LMNB1 LRRC59 LYN M6PR MATR3 MCM5 MCOLN1 MDH1 MDH2 MLEC MRPL32 MTCH2 MTHFD1 NAA10 NAP1L1 NASP NCAM1 NCAM2 NDFIP1 NME1 NOAZFP NONO NPC1 NRAS NUP153 P2RX7 PACC1 PACSIN3 PARK7 PCBP1 PCNA PCOLCE PCYOX1 PDIA3 PEBP1 PFAS PFN1 PGK1 PHF6 PHGDH PHYHIPL PIP4P1 PKM PLEKHH3 PLPP5 PLPPR4 PLSCR3 PPA1 PPAT PPIA PPIF PPP1CB PPP4R2 PPP5C PRDX5 PRDX6 PRKDC PRR9 PTGES3 PTK7 PTTG1IP RAE1 RAP2A RAP2B RAP2C RCC2 REEP5 RET RFTN1 RFX3 RHOB RPL10 RPL11 RPL12 RPL23 RPL30 RPL4 RPS12 RPS15A RPS17 RPS21 RPS6 RTN3 SART3 SCAMP4 SCAMP5 SCARF2 SEC62 SLC19A1 SLC1A5 SLC30A1 SLC35B2 SLC39A10 SLC44A2 SLC44A5 SLC5A6 SLC7A1 SMAD2 SMU1 SNAP23 SNAP25 SNX11 SORT1 SPPL2A SPRY1 SPRY2 SPRY4 SPRYD7 SRSF1 SRSF3 STIP1 STMN2 STMN4 STOM STRA6 STRAP SYT11 SYT17 TAPT1 TCP1 TIMP2 TK1 TMED1 TMEFF1 TMEM11 TMEM120B TMEM181 TMEM50A TMPO TMPPE TMX1 TPI1 TPM4 TSPAN31 TUFM TXN TXNRD1 UCHL1 UFC1 USP48 VAPB VDAC2 VDAC3 WBP2 XKR5 XRCC5 XXYLT1 YWHAE YWHAQ ZDHHC18 ZDHHC6 ZNF300

Column: pr3c00151_si_003.xlsx-S2-5-Unnamed_3
Caption: pr3c00151_si_003.xlsx
Genes (1157): AARS1 ABAT ABCE1 ABCF2 ABHD12 ACAA2 ACADM ACAT1 ACAT2 ACBD3 ACIN1 ACLY ACO2 ACOT7 ACOT9 ACOX1 ACP1 ACSL1 ACTB ACTG1 ACTL6A ACTL6B ACTN1 ACTN4 ACTR2 ACTR3 ADAR ADD1 ADH5 ADNP ADPGK ADRM1 ADSL ADSS2 AFG3L2 AGPS AHCY AHCYL1 AIFM1 AIMP1 AIP AK1 AK2 AKR1B1 ALCAM ALDH18A1 ALDH1B1 ALDH2 ALDH3A2 ALDH4A1 ALDH6A1 ALDH7A1 ALDH9A1 ALDOA ALDOC ANGEL2 ANK2 ANKRD44 ANO6 ANXA6 AP2B1 AP2M1 APEH APEX1 API5 APOOL APRT AQR ARCN1 ARHGAP35 ARHGEF7 ARL3 ARPC1A ARPC1B ARPC3 ARRB1 ARVCF AS3MT ASAH1 ASAP1 ASH2L ASNS ATE1 ATIC ATL2 ATP13A1 ATP1A1 ATP1A3 ATP1B1 ATP2A2 ATP2C1 ATP5F1A ATP6V0D1 ATP6V1A ATP6V1C1 ATP6V1H ATRX ATXN2L AUP1 BAG6 BAZ1B BCAP31 BCLAF1 BDH2 BKGD BLMH BLVRA BOD1L1 BSG BUB3 BUD31 C1QBP C7 CACYBP CAD CALR CAND1 CANX CAP1 CAPZA2 CAPZB CARHSP1 CARS1 CASK CAT CBR1 CBX3 CBX5 CBX8 CCAR2 CCT2 CCT3 CCT4 CCT5 CCT6A CCT7 CCT8 CD276 CD47 CD81 CDC37 CDC42 CDC5L CDH2 CDK1 CDK5 CDK6 CDKN2AIP CEBPZ CENPV CEP170 CEP97 CERS2 CFL1 CGGBP1 CHAMP1 CHCHD3 CHD4 CHERP CHMP1A CHMP5 CHORDC1 CIAPIN1 CISD2 CKAP4 CKAP5 CKB CKMT1A CLASP1 CLASP2 CLGN CLIC1 CLIC4 CLPX CLTC CNBP CNDP2 CNN3 CNOT1 CNP CNTN1 COPA COPB1 COPB2 COPG1 COPG2 COPS2 COPS3 COPZ1 CORO1A CORO1C COX5B CPD CPNE1 CPNE3 CPPED1 CPSF1 CPSF3 CPT1A CRABP1 CRABP2 CRIP2 CRIPT CRMP1 CRYZL1 CS CSDE1 CSE1L CSK CSRP1 CSRP2 CSTF1 CTNNA1 CTNNA2 CTNND1 CTSB CTSD CTTN CXADR CYCS CYFIP1 CYRIB CZIB DAP3 DARS1 DBH DBN1 DBNL DBT DCLK1 DCTN1 DCTN4 DCTN5 DCX DDAH1 DDAH2 DDB1 DDX1 DDX17 DDX19A DDX21 DDX23 DDX39A DDX39B DDX42 DDX5 DDX6 DEK DFFA DHRS7 DHX15 DHX30 DHX9 DIDO1 DIS3 DKC1 DLAT DLD DLST DNAJA1 DNAJA2 DNAJB1 DNAJB11 DNAJC11 DNAJC7 DNM1L DNMT1 DNMT3A DNTTIP2 DOCK7 DPF2 DPYSL2 DPYSL3 DPYSL4 DPYSL5 DSTN DYNC1H1 DYNC1I2 DYNC1LI1 DYNC1LI2 DYNLT1 ECH1 ECHS1 ECI1 EDC3 EDC4 EEF1B2 EEF1D EEF1G EEF2 EFTUD2 EIF2A EIF2AK2 EIF2B1 EIF2B3 EIF2B4 EIF2S1 EIF2S2 EIF3D EIF3G EIF3I EIF4A1 EIF4A3 EIF4G1 EIF5 EIF6 EIPR1 ELAVL3 ELAVL4 EML4 ENO1 ENO2 ENOPH1 EPB41 EPN1 EPRS1 ERGIC1 ERLIN2 ERO1A ERP29 ESD ESYT1 ETFA EWSR1 EXOSC10 EXOSC3 EXOSC4 EXOSC5 EXOSC7 FABP5 FAM120A FARSA FASN FDXR FECH FEN1 FERMT2 FHL1 FKBP4 FKBP5 FKBP8 FLII FLNA FLNB FLOT1 FLOT2 FN3KRP FOXK1 FSCN1 FTO FUBP1 FUS G6PD GABARAPL2 GALNT2 GANAB GAP43 GAPDH GART GATD3 GCLC GCN1 GDI1 GDI2 GET3 GFM1 GFM2 GFPT1 GGCT GLCCI1 GLG1 GLO1 GLOD4 GLRX3 GLS GLUD1 GMFB GMPR2 GMPS GNA11 GNA13 GNAI1 GNAI2 GNAI3 GNAO1 GNAQ GNAS GNAZ GNB1 GNE GNL1 GNL3 GNPAT GOLGB1 GOLIM4 GOT2 GPHN GPI GPRIN1 GSDME GSN GSPT1 GSR GSTO1 GSTP1 GTF2I GTF3C4 GTPBP4 HADHA HADHB HAGH HARS1 HAUS6 HCFC1 HDAC2 HDGF HDGFL3 HDHD2 HDLBP HIBADH HIBCH HK1 HM13 HMBS HMGB2 HMGCS1 HMOX2 HNRNPA0 HNRNPA1 HNRNPA2B1 HNRNPA3 HNRNPC HNRNPD HNRNPDL HNRNPF HNRNPH1 HNRNPK HNRNPL HNRNPLL HNRNPM HNRNPR HNRNPU HNRNPUL1 HNRNPUL2 HP1BP3 HPF1 HPRT1 HSD17B10 HSD17B11 HSD17B12 HSD17B4 HSDL1 HSDL2 HSP90AA1 HSP90AB1 HSP90B1 HSPA4 HSPA5 HSPA8 HSPA9 HSPB1 HSPD1 HSPH1 HTATSF1 IARS1 IARS2 IDE IDH1 IDH2 IDI1 IGF2BP3 IGF2R ILF2 ILF3 ILKAP IMMT IMPA1 IMPDH2 INA INTS9 IPO7 IPO9 IRGQ ISYNA1 ITGB1 IVD KARS1 KAT7 KDM3B KHDRBS1 KHSRP KIF11 KIF21A KIF23 KIF2A KIF2C KIF4A KIF5B KIF5C KLC1 KPNA3 KPNB1 KTN1 LAMP1 LAMTOR1 LANCL1 LAP3 LARP1 LARP7 LARS1 LASP1 LBR LDAH LDHA LDHB LGALS1 LIG1 LIG3 LIMA1 LIMCH1 LIMD2 LMNA LMNB1 LRPPRC LRRC47 LRRC59 LRWD1 LTA4H LUC7L2 LUC7L3 LYN M6PR MAB21L1 MACROD1 MACROH2A1 MAOA MAP1B MAP2 MAP2K1 MAP4 MAP7D1 MAPK8 MAPK8IP3 MAPRE1 MAT2A MAT2B MATR3 MBD3 MCCC2 MCM2 MCM3 MCM4 MCM5 MCM6 MCM7 MCMBP MCTS1 MDH1 MDH2 MEPCE METTL13 MFN1 MKI67 MLEC MPRIP MPST MRPL3 MRPL39 MRPS18B MRPS30 MSH2 MSH6 MTA1 MTA2 MTAP MTARC1 MTCH2 MTCL3 MTDH MTHFD1 MTHFD1L MTREX MYEF2 MYH10 MYH9 MYO1B MYO5A NAA10 NAA15 NACA NACAD NAMPT NANS NAP1L1 NAP1L4 NAPG NARS1 NASP NAXE NCAM1 NCAM2 NCAPH NCBP1 NDC1 NDRG3 NDUFA8 NDUFS1 NDUFS6 NDUFV1 NEFM NEK9 NELFB NES NHLRC2 NIFK NLN NME1 NMT1 NNT NOL10 NONO NOP56 NOP58 NOVA2 NPC2 NPLOC4 NPM1 NRAS NRDC NSD2 NSDHL NSF NSUN2 NSUN5 NT5DC2 NTPCR NUCLEOLIN NUDC NUDCD1 NUDT21 NUDT5 NUMA1 NUP153 NUP155 NUP210 NUP214 NUP50 NUP62 NUP88 NUP93 OCIAD1 OCIAD2 OCRL OGA OLA1 OPA1 OSBP OTUB1 OXCT1 OXSR1 P4HB PA2G4 PABPC1 PABPC4 PABPN1 PAFAH1B1 PAICS PAK2 PALM PAPSS1 PARK7 PARP1 PC PCBP1 PCBP2 PCCB PCNA PCOLCE PDCD11 PDCD6IP PDE12 PDHA1 PDHB PDHX PDIA3 PDIA4 PDIA6 PDLIM5 PDS5A PDXK PEBP1 PFAS PFKL PFKM PFKP PFN1 PFN2 PGAM1 PGD PGK1 PGM1 PGM2 PHB1 PHF5A PHF6 PHGDH PHOX2A PHPT1 PHYHIPL PI4K2A PIGN PIP4K2B PIR PITHD1 PITPNB PITRM1 PKM PKN1 PLAA PLCG1 PLD3 PLPBP PLRG1 PLXNB2 PMM2 PNKP PNN POGZ POLDIP3 POLR2A POLRMT POM121C PPA1 PPA2 PPAT PPIA PPIB PPID PPIE PPIF PPIP5K2 PPM1A PPM1G PPME1 PPP1CA PPP1CB PPP1R9B PPP2R1A PPP2R2A PPP4C PPP5C PPP6R3 PRAF2 PRCP PRDX1 PRDX2 PRDX3 PRDX4 PRDX5 PRDX6 PREP PRKAR2B PRKCA PRKCSH PRKDC PRKRA PRMT1 PRMT3 PRMT5 PRPF3 PRPF4 PRPF40A PRPF6 PRPF8 PRPSAP2 PRRC2C PRUNE1 PRXL2A PSAT1 PSIP1 PSMA1 PSMA2 PSMA3 PSMA5 PSMA6 PSMA7 PSMB1 PSMB7 PSMC1 PSMC2 PSMC3 PSMC4 PSMC5 PSMC6 PSMD1 PSMD11 PSMD2 PSMD4 PSMD6 PSME1 PTBP1 PTGES3 PTK7 PTPN1 PTPN12 PTRH2 PUF60 PUS7 PWP2 PYGB RAB10 RAB13 RAB14 RAB18 RAB1A RAB21 RAB35 RAB3GAP1 RAB7A RAB8A RACK1 RAD50 RAE1 RALA RALB RALGAPB RAN RANBP1 RANBP2 RANBP3 RAP2C RARS1 RB1 RBBP4 RBBP7 RBM14 RBM17 RBM25 RBM28 RBM39 RBP1 RCC1 RCC2 RECQL REEP5 RET RFTN1 RHBDD2 RHOT2 RIF1 RNH1 RNMT RNPEP RPA1 RPL10 RPL10A RPL11 RPL12 RPL17 RPL18A RPL21 RPL22 RPL23 RPL24 RPL27A RPL3 RPL37A RPL4 RPL5 RPL6 RPL7A RPL8 RPL9 RPN1 RPN2 RPRD1B RPS11 RPS12 RPS15A RPS16 RPS17 RPS2 RPS20 RPS21 RPS23 RPS27 RPS27L RPS3 RPS3A RPS4X RPS6 RPS8 RPS9 RPSA RRM1 RSF1 RTCB RTL1 RTN1 RTN3 RTN4 RUFY3 RUVBL1 RUVBL2 SACM1L SAFB SAP30BP SART1 SART3 SCAMP1 SCAMP3 SCARB2 SCCPDH SCRIB SCRN1 SCRN3 SDHA SEC24C SEC63 SEH1L SELENOF SEPHS1 SEPTIN11 SEPTIN2 SEPTIN5 SEPTIN6 SEPTIN7 SEPTIN9 SERBP1 SETDB1 SF1 SF3A3 SF3B2 SF3B3 SF3B6 SFPQ SFXN1 SFXN3 SGPL1 SHMT2 SIN3A SKIC8 SLC1A5 SLC25A13 SLC25A3 SLC25A4 SLC25A5 SLC25A6 SLC4A1AP SLTM SMAD2 SMAD4 SMARCA4 SMARCAD1 SMARCB1 SMARCC1 SMC1A SMC2 SMC4 SMCHD1 SMN1 SMU1 SNAP25 SND1 SNRNP200 SNRNP40 SNRNP70 SNRPD2 SNRPD3 SNU13 SNX1 SNX27 SOD1 SON SPAG9 SPCS2 SPTAN1 SPTBN1 SPTLC1 SRM SRP14 SRP72 SRP9 SRPK2 SRPRB SRRM2 SRRT SRSF1 SRSF3 SRSF5 SSB SSRP1 STAT1 STAU1 STAU2 STIP1 STK24 STK39 STMN2 STOML2 STRAP STRBP STRN STX12 STXBP1 SUCLA2 SUCLG1 SUGP2 SUGT1 SUMO2 SUN1 SUPT16H SYMPK SYN2 SYNCRIP SYNE2 SYNPO SYNPO2 TAF15 TAGLN2 TALDO1 TARDBP TARS1 TATDN1 TBCB TBCE TBL3 TCAF1 TCEA1 TCOF1 TCP1 TECR TES TFAM TFB2M TFRC THEM6 THNSL1 THOC1 THOC2 THOC3 THOP1 THUMPD3 TIA1 TIAL1 TIPRL TKT TLN1 TM9SF3 TMED10 TMEM11 TMPO TMX1 TMX3 TMX4 TOMM40 TOMM70 TOP2B TP53BP1 TPI1 TPM3 TPM4 TPP2 TPX2 TRAPPC3 TRIO TRIP13 TRMT10C TRMT1L TRMT6 TRNT1 TSLIG3B TSR1 TTLL12 TTYH3 TUBA1B TUBB TUBB2B TUBB3 TUBB4B TUBGCP2 TUFM TWF2 TXLNA TXN TXNDC17 TXNDC5 TXNL1 TXNRD1 U2AF1 U2AF2 UBFD1 UBXN7 UCHL1 UFC1 UPF1 UQCRC1 USO1 USP10 USP14 USP22 USP48 USP5 USP7 UTP14A VAC14 VAMP7 VAPA VAPB VARS1 VAT1 VAV2 VBP1 VCP VDAC1 VDAC2 VDAC3 WARS1 WASF2 WBP2 WDR1 WDR12 WDR36 WDR43 WDR46 WDR5 WDR75 WDR82 WIZ XPNPEP1 XPO1 XPO5 XPO7 XRCC5 XRCC6 XRN2 YARS1 YKT6 YTHDF2 YWHAB YWHAE YWHAG YWHAH YWHAQ YWHAZ ZC3H14 ZC3HAV1L ZFR ZMYM2 ZMYM3 ZMYM4 ZNF207 ZNF512 ZNF638 ZRANB2 ZW10 ZYX
